Gene lists read by software from the paper's tables and supplementary files (Rummagene). Names were converted to human gene symbols, whatever the organism studied; row order is not kept.

Genes (87): LRIG2, CTNNB1, FZD4, SERPINF1, PLCB4, CREBBP, CTNNA2, FBXW11, SFRP1, NKD2, CHD8, TP53, CD44, VANGL1, FZD3, PRKCB, DAAM1, ETS1, MYCBP2, NKD1, DVL1, JUN, FRAT2, CTBP1, RAC1, NLK, CTNND1, PRKCG, NFATC3, FZD7, CTNNBIP1, INVS, MAPK8, AXIN1, SMAD3, ROCK2, SFRP4, WIF1, RHOA, WNT4, RBX1, LRIG3, FRAT1, TGFBR3, DAAM2, FZD2, CUL1, PORCN, TCF7, FZD6, SFRP5, SFRP2, FZD8, FOSL1, TGFBR1, MYCBPAP, SOX17, CCND3, LRIG1, PRKCA, MYCBP, DKK2, PRKACA, BTRC, SENP2, PLCB3, CTNNBL1, ASCL2, ETS2, PRICKLE1, EP300, LRP6, DVL3, FZD1, MAPK9, FZD5, PLCB1, PRICKLE2, PLCB2, PRKACB, WNT11, RAC2, TGFBR2, MYCT1, NFATC1, NFATC4, DVL2
Column: mmc4.xlsx-Sheet1-Wnt_Signaling_Pathway_Gene_Set
Caption: Multimedia component 4

Paper: PMC10123543
